Paper: PMC10017705 (part 2 of 2)
Gene lists read by software from the paper's tables and supplementary files (Rummagene). Names were converted to human gene symbols, whatever the organism studied; row order is not kept.

Column: 41467_2023_36983_MOESM4_ESM.xlsx-11_Bäckdahl_et_al-gene
Caption: a meta-map, we first defined cell clusters by processing all datasets individually using Seurat v4.**1**  Supplementary Data 1
Genes (396): A2M, ABI3BP, ACKR1, ACKR3, ACO1, ACP5, ACSL1, ACTA2, ACTB, ACTG1, ACTG2, ACTN4, ACTR3, ADD3, ADGRF5, ADGRL4, ADH1B, ADIPOQ, ADIRF, AEBP1, AGPAT2, AHNAK, AIF1, AKAP12, AKR1C1, AKR1C2, ALCAM, ALDH2, ANXA1, ANXA2, ANXA5, AOC3, APOC1, APOD, APP, AQP1, ARHGDIB, ARPC1B, ASPH, ATP5MK, B2M, BGN, BST2, BTNL9, C12orf57, C1QA, C1QB, C1QC, C1R, C1S, C1orf162, C3, CALD1, CALM1, CALM3, CALR, CAPG, CAV1, CAV2, CAVIN1, CAVIN2, CCDC80, CCDC88A, CCL5, CCN2, CCN5, CCND1, CD14, CD163, CD300LG, CD34, CD36, CD44, CD52, CD55, CD59, CD68, CD74, CD93, CDKN2C, CEBPA, CES1, CFD, CFH, CFL1, CHI3L1, CIDEC, CILP, CLDN5, CLEC3B, CLMP, CMA1, CNN1, COL14A1, COL1A1, COL1A2, COL3A1, COL4A1, COL6A1, COL6A2, COL6A3, CPA3, CPE, CRIP2, CRTAP, CRYAB, CSDE1, CSF1R, CSRP1, CST3, CSTB, CTSB, CTSC, CTSD, CTSG, CTSK, CTSS, CXCL12, CXCL14, CYBA, DAB2, DCN, DDR2, DDX21, DEPP1, DES, DGAT2, DST, DSTN, ECRG4, EEF1A1, EEF1B2, EEF1D, EFEMP1, EGFL7, ELOVL5, EMP1, EMP3, ENG, EPAS1, EPB41L2, F13A1, FABP4, FABP5, FASN, FAU, FBLN1, FBLN2, FBN1, FBP1, FCER1G, FCGR2B, FCGRT, FHL1, FKBP1A, FLNA, FN1, FNDC1, FOLR2, FOS, FOXP1, FSTL1, FTH1, FTL, FXYD5, FYB1, G0S2, GGT5, GIMAP4, GJA4, GLIPR1, GNAI2, GNG11, GNLY, GOLGA4, GPAM, GPC3, GPD1, GPNMB, GPX3, GPX4, GRN, GSN, H3-3B, HCST, HEBP2, HLA-A, HLA-B, HLA-C, HLA-DMA, HLA-DPA1, HLA-DPB1, HLA-DQB1, HLA-DRA, HLA-DRB1, HLA-DRB5, HLA-E, HPGD, HSP90B1, HSPB1, HSPB6, HTRA3, ID1, IFI16, IFI27, IFITM2, IFITM3, IGFBP3, IGFBP4, IGFBP5, IGFBP6, IGFBP7, IGSF6, IQGAP2, ITGB1, ITGB2, ITIH5, ITSN1, JCHAIN, KCTD12, KIT, KLF2, KTN1, LAPTM5, LBH, LCP1, LDHB, LEP, LGALS1, LGMN, LIFR, LIPA, LIPE, LMOD1, LPL, LRP1, LRRFIP1, LSP1, LUM, LY6E, LYVE1, LYZ, MAF, MAFB, MAP4, MARCKS, MARCO, MCAM, MFAP4, MFAP5, MGLL, MGP, MGST1, MMP2, MMP9, MPEG1, MRC1, MS4A2, MS4A4A, MS4A6A, MS4A7, MSR1, MT1X, MT2A, MTURN, MYADM, MYH11, MYH9, MYL9, MYLK, MYOC, NACA, NKG7, NNMT, NOP53, NOTCH3, NPC2, NR2F2, NUCLEOLIN, PABPC1, PALMD, PDGFRA, PECAM1, PFDN5, PFKFB3, PI16, PLA2G7, PLAAT3, PLAT, PLD3, PLIN1, PLIN2, PLIN4, PLPP3, PLTP, PLVAP, PMP22, PNPLA2, POLR2L, POSTN, PPP1R1A, PRG4, PRKAR2B, PRRX1, PRXL2A, PSAP, PTGIS, PTMA, PTMS, PTPN11, PTPRC, PTPRF, RACK1, RAMP2, RAMP3, RASD1, RBP4, RBP7, RERGL, RNASE1, ROCK1, RTN4, S100A10, S100A11, S100A4, S100A6, S100A8, S100A9, S100B, SAA1, SAA2, SAMHD1, SCARA5, SCD, SEC62, SELENOP, SEMA3C, SEMA3G, SERPING1, SFRP4, SH3BGRL3, SLC40A1, SLIT3, SOD2, SORBS1, SPARC, SPARCL1, SPP1, SPTBN1, SRGN, SRPX, ST13, STAB1, STEAP4, STMN1, SUB1, SVEP1, SYNE2, SYNPO2, TAGLN, TCF4, TGFBR2, THBS4, TIMP2, TIMP3, TKT, TM4SF1, TMSB10, TMSB4X, TNFSF10, TNS1, TNXB, TPM1, TPM2, TPM3, TPM4, TPSAB1, TPSB2, TPT1, TRARG1, TREM2, TSC22D1, TSPAN7, TUBA1B, TXNIP, TYROBP, UACA, UBA52, UGP2, UQCRB, VCAN, VIM, VWF, YBX1, ZFP36L1, ZFP36L2

Column: 41467_2023_36983_MOESM4_ESM.xlsx-14_Jaitin_et_al-gene
Caption: a meta-map, we first defined cell clusters by processing all datasets individually using Seurat v4.**1**  Supplementary Data 1
Genes (1100): A2M, AAK1, ABCA10, ABCA6, ABCA8, ABCA9, ABLIM3, ABRACL, ACACB, ACAP1, ACP5, ACTB, ACTG1, ACTR2, ACTR3, ADAMTS1, ADAMTS5, ADAP2, ADD3, ADGRF5, ADGRL4, ADH1B, ADI1, ADIRF, ADM, AEBP1, AGTR1, AHNAK, AIF1, AKAP12, AKAP13, AKAP9, AKR1C3, ALDH1A1, ALDH1A3, ALDOA, ALOX5AP, ANAPC16, ANGPTL2, ANKRD12, ANKRD28, ANKRD29, ANP32B, ANXA1, ANXA2, ANXA3, AP1S2, AP2A2, AP2S1, AP3S1, APLNR, APLP2, APOC1, APOD, APOE, APOLD1, APP, APRT, AQP1, AQP7, AREG, ARF6, ARGLU1, ARHGAP15, ARHGAP29, ARHGDIB, ARID5B, ARL4C, ARL6IP5, ARLN, ARPC1B, ARPC2, ARPC3, ARPC5, ARRB2, ARRDC2, ARRDC3, ASAH1, ASPN, ATF3, ATM, ATOH8, ATP1A1, ATP1B1, ATP1B3, ATP5F1E, ATP5MC2, ATP5MG, ATP5MJ, ATP6V0B, ATP6V0E1, ATP6V1F, ATP6V1G1, AXL, B2M, BCAT1, BCHE, BCO2, BEX3, BIN2, BIRC3, BLVRB, BRI3, BSG, BST2, BTF3, BTG1, BTG2, BTNL9, BUB3, C11orf96, C12orf75, C17orf58, C19orf33, C1QA, C1QB, C1QC, C1QTNF3, C1R, C1S, C1orf162, C3, C3AR1, C5AR1, C7, CA4, CADM3, CALB2, CALD1, CALM1, CALM2, CALM3, CALU, CAMK2N1, CAP1, CAPN2, CAPZA2, CAPZB, CAT, CAV1, CAVIN1, CAVIN2, CAVIN3, CCDC167, CCDC80, CCDC85B, CCL2, CCL3, CCL4, CCL4L2, CCL5, CCL8, CCN1, CCN2, CCN5, CCNI, CCNL1, CD14, CD151, CD163, CD2, CD200, CD209, CD24, CD247, CD248, CD27, CD300LG, CD302, CD320, CD34, CD36, CD37, CD3D, CD3E, CD3G, CD4, CD40LG, CD44, CD48, CD52, CD53, CD55, CD59, CD6, CD63, CD68, CD69, CD7, CD74, CD82, CD84, CD8A, CD9, CD93, CD96, CD99, CDC37, CDC42, CDC42EP3, CDC42SE2, CDH5, CDKN1A, CEBPB, CEBPD, CELF2, CFD, CFH, CFI, CFL1, CFP, CH25H, CILP, CIRBP, CITED2, CKB, CKLF, CLDN1, CLDN15, CLDN5, CLEC10A, CLEC14A, CLEC2B, CLEC2D, CLEC4E, CLEC7A, CLIC1, CLTC, CLU, CMPK1, CMTM3, CMTM6, CNBP, CNOT6L, COBLL1, COL1A1, COL1A2, COL3A1, COL6A1, COL6A2, COL6A3, COL8A1, COMMD6, COMT, CORO1A, COTL1, COX4I1, COX5B, COX6A1, COX6C, COX7A2, COX7B, COX7C, COXFA4, CPB1, CPD, CPE, CPEB4, CPM, CPQ, CREB5, CREM, CRIP1, CRIP2, CRISPLD2, CRYAB, CSF1R, CST3, CST7, CSTA, CSTB, CTNNBIP1, CTSB, CTSC, CTSD, CTSF, CTSH, CTSK, CTSL, CTSS, CTSW, CTSZ, CXADR, CXCL1, CXCL12, CXCL14, CXCL16, CXCL2, CXCL8, CXCR4, CXCR6, CYBA, CYBB, CYBRD1, CYCS, CYGB, CYP1B1, CYP4B1, CYRIB, CYSTM1, CYTIP, DAB2, DBI, DBN1, DCN, DDAH2, DDIT4, DDX17, DDX21, DDX24, DDX3X, DDX5, DEPP1, DHRS3, DLL1, DMKN, DNAJB6, DPT, DRAM2, DST, DSTN, DUSP1, DUSP2, DUSP5, DUSP6, DYNLL1, DYNLT1, EBF1, ECHDC2, ECM1, EEF1A1, EEF1B2, EEF1D, EEF2, EFEMP1, EFHC1, EFHD1, EGFL7, EGR1, EID1, EIF1, EIF3E, EIF3F, EIF3H, EIF3K, EIF3L, EIF4A1, EIF4A2, ELF1, EMCN, EML4, EMP1, EMP2, EMP3, ENG, ENO1, ENPP2, EPAS1, EPB41L2, EPHX1, ERN1, ERP29, ERRFI1, ESAM, ETS1, ETS2, EVI2A, EVI2B, EVL, EZR, F10, F13A1, F2RL3, F3, FABP4, FABP5, FAM177A1, FAM43A, FAU, FBLN1, FBLN2, FBLN5, FBN1, FCER1G, FCGR2A, FCGR2B, FCGR3A, FCGRT, FCN1, FERMT3, FGF7, FGFR1, FGL2, FHL1, FIBIN, FILIP1L, FKBP11, FKBP1A, FKBP5, FLNA, FLT1, FMO2, FN1, FNBP1, FOLR2, FOS, FOSB, FOSL2, FOXO3, FOXP1, FPR3, FRMD4B, FSTL1, FTH1, FTL, FUCA1, FUS, FXYD1, FXYD5, FYB1, FYN, G0S2, GABARAPL1, GABPB1, GADD45A, GADD45B, GAL, GAPDH, GAS1, GAS6, GAS7, GCC2, GFPT2, GIMAP4, GIMAP7, GJA1, GLIPR1, GLUL, GMFG, GNAI2, GNG11, GPBP1, GPC3, GPIHBP1, GPNMB, GPR171, GPR183, GPR34, GPR65, GPRC5A, GPSM3, GPX1, GPX3, GPX4, GRN, GSN, GSTK1, GSTM3, GSTP1, GTF3A, GUK1, GYPC, GZMA, GZMK, GZMM, H2AZ1, H3-3A, H3-3B, HAS1, HBEGF, HCLS1, HCST, HEG1, HERPUD1, HES1, HINT1, HLA-A, HLA-B, HLA-C, HLA-DMA, HLA-DMB, HLA-DPA1, HLA-DPB1, HLA-DQA1, HLA-DRA, HLA-DRB1, HLA-DRB5, HLA-E, HLA-F, HMGB1, HMGB2, HMGN1, HMOX1, HNMT, HNRNPA1, HNRNPA2B1, HNRNPDL, HNRNPH1, HOPX, HP, HPGDS, HRCT1, HSP90AA1, HSP90AB1, HSPA1A, HSPA5, HSPA8, HSPB1, HSPB6, HSPG2, HTRA1, HTRA3, HYAL2, ICAM2, ICAM3, ID1, ID2, ID3, ID4, IER2, IER3, IFI16, IFI27, IFI44L, IFITM2, IFITM3, IFNGR1, IGF2, IGFBP2, IGFBP3, IGFBP4, IGFBP5, IGFBP6, IGFBP7, IL10RA, IL2RG, IL32, IL33, IL7R, INHBB, INMT, IQGAP1, IQGAP2, IRF1, IRF2BP2, IRS2, ISG15, ISG20, ISLR, ITGA1, ITGA6, ITGAM, ITGB1BP1, ITGB2, ITIH5, ITLN1, ITM2A, ITM2B, ITM2C, ITSN1, JAK1, JAML, JUN, JUNB, JUND, KANK3, KCNAB1, KCTD12, KLF10, KLF2, KLF4, KLF6, KLF9, KLK11, KLRB1, KRR1, KRT18, KRT19, KRT7, KRT8, LAMA4, LAMB1, LAMC1, LAMTOR1, LAMTOR4, LAPTM4A, LAPTM5, LAT, LCK, LCP1, LDB2, LDHA, LDHB, LEPR, LEPROT, LEPROTL1, LGALS1, LGALS3, LGALS3BP, LGALS9, LGMN, LHFPL6, LILRB5, LIMA1, LIMD2, LIPA, LITAF, LMNA, LOXL1, LPAR6, LPL, LRP1, LRRC17, LRRC25, LRRFIP1, LSP1, LST1, LTA4H, LTB, LTBP4, LUC7L3, LUM, LY6E, LY96, LYAR, LYVE1, LYZ, MACROH2A1, MAF, MAFB, MAFF, MAMDC2, MAN1A1, MARCHF1, MARCKS, MARCO, MAT2A, MBNL1, MCL1, MEF2C, MEIS2, MFAP4, MFAP5, MFGE8, MFSD1, MGARP, MGAT1, MGLL, MGP, MGST1, MGST2, MGST3, MIDN, MIER2, MMP19, MMP2, MMRN2, MNDA, MPEG1, MPHOSPH8, MPZL1, MRC1, MS4A4A, MS4A6A, MS4A7, MSLN, MSR1, MT1A, MT1E, MT1M, MT1X, MT2A, MTSS1, MXRA8, MYADM, MYC, MYL12A, MYL12B, MYL6, MYL9, MYO1F, MYOC, MZT2B, N4BP2L2, NACA, NAMPT, NAP1L1, NBL1, NCF1, NCOA7, NCOR2, NDUFA1, NEDD9, NEGR1, NEURL1B, NFIA, NFIB, NFKBIA, NFKBIZ, NHERF2, NICOL1, NINJ1, NKG7, NLRP3, NNMT, NOP10, NOP53, NOSTRIN, NOTCH4, NOVA1, NPC2, NPM1, NQO1, NR2F1, NR4A1, NR4A2, NRN1, NRP1, NTM, NUP214, NUPR1, OAF, OAZ1, OCIAD2, ODF2L, OGN, OLFML3, OSR2, OST4, P2RY14, PABPC1, PALMD, PAMR1, PCOLCE, PCOLCE2, PCSK7, PDCD4, PDGFRA, PDGFRL, PDK4, PDLIM1, PDLIM3, PEBP1, PECAM1, PFDN5, PFKFB3, PFN1, PHGDH, PHLDA1, PHLDA3, PI16, PID1, PIK3IP1, PIK3R1, PIK3R3, PIM1, PLA2G2A, PLAAT4, PLAC9, PLAT, PLAUR, PLD3, PLEK, PLEKHH2, PLP2, PLPP1, PLPP3, PLTP, PLVAP, PLXND1, PMP22, PNISR, PNRC1, PODN, POLR2J3, POMP, PPARG, PPDPF, PPIA, PPIC, PPP1R14A, PPP1R2, PPP2R5C, PRDM1, PRDX2, PRDX4, PRDX6, PRELP, PRF1, PRG4, PRNP, PROCR, PRPF38B, PRR13, PRRC2C, PRRX1, PRSS23, PRXL2A, PSAP, PSMB9, PSME1, PTGDS, PTGER2, PTGER4, PTGES, PTGIS, PTHLH, PTMA, PTN, PTPN7, PTPRB, PTPRC, PTPRS, PYCARD, PYHIN1, QKI, RAB31, RAB32, RAB5C, RAC1, RAC2, RACK1, RAMP2, RAN, RAP1A, RARRES1, RARRES2, RASD1, RASIP1, RBM3, RBM39, RBM47, RBP7, RBPJ, RCAN3, RCSD1, RDH10, REL, RESF1, RETN, REXO2, RGCC, RGS1, RGS10, RGS16, RGS2, RGS4, RGS5, RHOA, RHOB, RHOBTB3, RHOC, RHOH, RIN3, RNASE1, RNASE6, RNASET2, RNF130, RORA, RSPO3, RSRP1, RTN4, S100A10, S100A11, S100A12, S100A13, S100A16, S100A4, S100A6, S100A8, S100A9, S1PR1, SAMHD1, SAMSN1, SARAF, SAT1, SCAMP2, SCARA5, SCN9A, SCPEP1, SDC2, SDC4, SDCBP, SEC14L1, SEC62, SELENBP1, SELENOM, SELENOP, SELENOS, SELENOW, SEMA3B, SEMA3C, SEPTIN1, SEPTIN6, SEPTIN7, SERF2, SERPINA1, SERPINF1, SERPING1, SESN1, SF1, SFRP1, SFRP2, SFRP4, SGCE, SGK1, SGO2, SH2D1A, SH3BGRL, SH3BGRL3, SIGLEC1, SKAP1, SKP1, SLC11A1, SLC1A3, SLC20A1, SLC25A6, SLC2A3, SLC38A2, SLC39A8, SLC40A1, SLC7A7, SLCO2B1, SLPI, SMAP2, SMCHD1, SMDT1, SMIM14, SMOC2, SNAI2, SNRPD2, SNX10, SNX6, SOCS1, SOCS3, SOD1, SOD2, SOD3, SON, SOX17, SPARC, SPARCL1, SPI1, SPOCK2, SPON2, SPRY1, SPRYD3, SPTBN1, SQSTM1, SRGN, SRPX, SRRM1, SRSF5, SRSF7, SSPN, SSR2, SSR3, SSR4, STAB1, STAT3, STK17A, STK17B, STK4, STMN1, STOM, STX7, SUB1, SVEP1, SVIP, SYNE2, SYTL3, TACC1, TAF7, TAGAP, TAGLN, TAGLN2, TAX1BP3, TBC1D10C, TCEAL4, TCEAL9, TCF21, TCF4, TCIM, TCN2, TERF2IP, TFPI, TFPI2, TFRC, TGFBI, TGM1, THBD, THEMIS2, THY1, TIMP1, TIMP2, TIMP3, TIMP4, TINAGL1, TKT, TLE5, TM4SF1, TM4SF18, TMA7, TMEM165, TMEM176A, TMEM176B, TMEM59, TMEM70, TMEM88, TMEM98, TMSB10, TMSB4X, TNFAIP2, TNFAIP8, TNFRSF12A, TNFRSF1A, TNFRSF1B, TNFSF10, TNFSF13B, TNFSF14, TNNT1, TNXB, TOB1, TOMM7, TPBG, TPM1, TPM2, TPM3, TPP1, TPPP3, TPT1, TRA2B, TRAF3IP3, TRAPPC1, TRAT1, TREM2, TRIB1, TRIOBP, TRIR, TSC22D1, TSC22D3, TSHZ2, TSPAN13, TSPAN15, TSPAN4, TSPO, TSTD1, TTC14, TUBA1A, TUBA1B, TUBA4A, TUBB4B, TWIST2, TXNIP, TYMP, TYROBP, UAP1, UBA52, UBC, UCP2, UGDH, UGP2, UPK3B, UQCR11, UQCRB, UXT, VAMP2, VAMP5, VAMP8, VAT1, VCAN, VEGFA, VEGFD, VIM, VIPR2, VIT, VKORC1, VMO1, VMP1, VSIG4, VWF, WIPF1, WSB1, WWP1, XAF1, XCL1, YBX1, YBX3, YWHAB, YWHAH, YWHAZ, ZC3HAV1, ZEB2, ZFAND5, ZFHX3, ZFP36, ZFP36L1, ZFP36L2, ZNF331, ZNF706

Column: 41467_2023_36983_MOESM4_ESM.xlsx-15_Vijay_et_al-gene
Caption: a meta-map, we first defined cell clusters by processing all datasets individually using Seurat v4.**1**  Supplementary Data 1
Genes (680): A2M, ACAP1, ACKR1, ACP5, ACTA2, ACTB, ACTG1, ADAMTS1, ADAMTS4, ADAMTS9, ADH1B, ADIRF, ADM, AIF1, AKAP12, ALDH1A1, ALOX5AP, ANGPT2, ANXA1, ANXA2, ANXA5, AP2S1, APLP2, APOC1, APOD, APOE, APOLD1, APP, AQP1, AREG, ARHGDIB, ARID5B, ARL4A, ARL4C, ARL6IP1, ARPC1B, ARPC2, ARPC3, ASAH1, ASPN, ATF3, ATP5F1E, ATP5MC2, ATP5MG, ATP5PO, ATP6V0B, ATP6V1F, B2M, BAG3, BBLN, BCAP31, BCL2A1, BEX3, BIRC3, BLVRB, BRI3, BSG, BST2, BTF3, BTG1, BTNL9, C11orf96, C12orf57, C19orf33, C1QA, C1QB, C1QC, C1QTNF3, C1R, C1S, C1orf162, C3, C5AR1, C7, CA4, CALB2, CALD1, CALM1, CALM2, CALM3, CALR, CAPG, CAV1, CAVIN1, CAVIN2, CCDC80, CCL2, CCL20, CCL21, CCL3, CCL3L3, CCL4, CCL4L2, CCL5, CCN5, CCND1, CCNL1, CCRL2, CD14, CD151, CD163, CD1C, CD2, CD247, CD248, CD300LG, CD36, CD37, CD3D, CD3E, CD44, CD48, CD52, CD53, CD55, CD59, CD63, CD68, CD69, CD7, CD74, CD79A, CD83, CD9, CD99, CDC42, CDKN1A, CEBPD, CENPF, CENPM, CENPW, CFD, CFL1, CHI3L1, CHIT1, CHMP1B, CIRBP, CKLF, CKS2, CLDN5, CLEC10A, CLIC1, CLU, CMC1, COL1A1, COL1A2, COL3A1, COL6A1, COL6A2, COL6A3, COMMD6, CORO1A, COTL1, COX4I1, COX5B, COX6C, COX7A1, COX7A2, COX7C, COX8A, COXFA4, COXFA4L2, COXFA4L3, CPB1, CPM, CPVL, CRABP2, CREM, CRIP2, CRYAB, CSF3, CST3, CST7, CSTA, CSTB, CTNNB1, CTSB, CTSC, CTSD, CTSH, CTSK, CTSL, CTSS, CTSW, CTSZ, CXCL12, CXCL14, CXCL16, CXCL2, CXCL3, CXCL8, CXCR4, CYBA, CYP1B1, CYSTM1, CYTIP, DBI, DCN, DDIT4, DDX5, DEPP1, DNAJB1, DONSON, DPT, DSTN, DUSP1, DUSP2, DYNLL1, EDF1, EEF1A1, EEF1B2, EEF1D, EEF2, EFEMP1, EFNA1, EGFL7, EGR1, EID1, EIF1, EIF3E, EIF3F, EIF3H, EIF3K, EIF4A2, EMP1, EMP3, ENO1, EPAS1, EREG, ERP29, ESAM, EVL, EZR, F10, FABP4, FABP5, FAU, FBLN1, FBLN2, FBLN5, FBN1, FBP1, FCER1A, FCER1G, FCGRT, FCN1, FDPS, FGFBP2, FHL1, FIS1, FKBP1A, FMO2, FN1, FOLR2, FOS, FOSB, FOXP1, FSTL1, FTH1, FTL, FXYD1, FXYD5, FXYD6, FYB1, G0S2, GABARAPL2, GADD45B, GAPDH, GAS1, GFUS, GIMAP7, GLIPR1, GLIPR2, GLUL, GMFG, GNG11, GNG5, GNLY, GPC3, GPIHBP1, GPNMB, GPR183, GPSM3, GPX1, GPX3, GPX4, GRN, GSN, GSTK1, GSTO1, GSTP1, GUK1, GYPC, GZMA, GZMB, GZMH, GZMK, H2AZ1, H2AZ2, H3-3A, H3-3B, H4C3, HCFC1R1, HCST, HES1, HINT1, HLA-A, HLA-B, HLA-C, HLA-DMA, HLA-DMB, HLA-DPA1, HLA-DPB1, HLA-DQA1, HLA-DQB1, HLA-DRA, HLA-DRB1, HLA-DRB5, HLA-E, HMGB1, HMGB2, HMGN2, HNRNPA1, HNRNPA2B1, HOPX, HP, HSP90AA1, HSP90AB1, HSPA1A, HSPA1B, HSPA6, HSPA8, HSPB1, HSPD1, HSPE1, HSPH1, HTRA3, HYAL2, ID1, ID2, ID3, IDS, IER3, IFI27, IFITM2, IFITM3, IGF2, IGFBP3, IGFBP4, IGFBP5, IGFBP6, IGFBP7, IGSF6, IL1B, IL1RN, IL32, IL6, IL7R, ISG15, ISG20, ITGB2, ITLN1, ITM2B, JPT1, JUN, JUNB, JUND, KIF25, KLF6, KLK11, KLRB1, KLRF1, KMT2E, KRT18, KRT19, KRT8, LAMA4, LAMTOR4, LAPTM4A, LAPTM5, LCP1, LDHA, LDHB, LEPROTL1, LGALS1, LGALS2, LGALS3, LGALS3BP, LGALS9, LGMN, LHFPL6, LIMA1, LIMD2, LIMS1, LIPA, LITAF, LMNA, LPL, LRP1, LSP1, LST1, LTB, LUM, LY6E, LYPD2, LYVE1, LYZ, MACROH2A1, MAF, MARCKS, MARCO, MCL1, MDK, MFAP4, MFAP5, MFGE8, MGLL, MGP, MGST1, MGST2, MGST3, MMP19, MMP2, MMP7, MMP9, MMRN1, MS4A1, MS4A4A, MS4A6A, MS4A7, MSLN, MSR1, MT1A, MT1E, MT1G, MT1M, MT1X, MT2A, MTUS1, MYC, MYL12A, MYL6, MYL9, MYOC, N4BP2L2, NACA, NAP1L1, NCOR2, NDUFB2, NDUFS5, NENF, NFKBIA, NHERF2, NKG7, NLRP3, NNMT, NOP10, NOSIP, NPC2, NPM1, NR4A1, NR4A2, NRN1, NRP2, NTS, NUPR1, OAZ1, OGN, OLFML3, OSR2, OST4, OTOA, PABPC1, PALMD, PCLAF, PCOLCE, PDGFRL, PECAM1, PEPD, PFDN5, PFN1, PHLDA1, PI16, PIK3IP1, PKM, PLA2G2A, PLAC8, PLAC9, PLAUR, PLD3, PLEK, PLIN2, PLPP1, PLPP5, PLTP, PLVAP, PMP22, PNRC1, POLR2L, PPFIBP1, PPIA, PPIC, PPP1CB, PPP1R15A, PPP1R2, PRDX1, PRDX2, PRDX5, PRDX6, PRF1, PRG4, PROCR, PRSS23, PRXL2A, PSAP, PSMA7, PSME1, PTGDS, PTMA, PTN, PTPRC, PTPRE, PTTG1, RAB11A, RAC1, RAC2, RACK1, RAMP2, RAMP3, RAN, RARRES2, RBM39, RBP7, RCAN1, REL, REXO2, RGCC, RGS1, RGS10, RGS16, RGS5, RHOA, RHOC, RHOJ, RILPL2, RNASE1, RNASE6, RNASET2, RNF130, RNH1, RWDD1, S100A10, S100A11, S100A13, S100A16, S100A4, S100A6, S100A8, S100A9, SARAF, SAT1, SCARA5, SDCBP, SEC14L1, SELENOK, SELENOM, SELENOP, SELENOW, SEMA3C, SERBP1, SERF2, SERPINF1, SERPING1, SERTAD1, SFRP2, SFRP4, SGK1, SH3BGRL3, SIRAL2, SKP1, SLC25A5, SLC25A6, SLPI, SNCG, SNRPD2, SNU13, SOCS3, SOD1, SOD2, SPARC, SPARCL1, SPON2, SPP1, SPRY1, SQSTM1, SRGN, SRP14, SRPX, STC1, STK17B, STK4, STMN1, SULF1, SUMO2, SVEP1, TAGLN, TAGLN2, TCEAL9, TCF4, TFF3, TFPI, TFPI2, THBD, THBS1, THY1, TIMP1, TIMP2, TIMP3, TIMP4, TK1, TM4SF1, TMA7, TMEM109, TMEM176A, TMEM176B, TMEM50A, TMSB10, TMSB4X, TNFAIP3, TNFAIP6, TNXB, TOMM7, TOP2A, TPM1, TPM2, TPM3, TPPP3, TPT1, TREM2, TSC22D1, TSC22D3, TSHZ2, TSPO, TUBA1A, TUBA1B, TUBA1C, TUBA4A, TUBB, TUBB4B, TXN, TXNIP, TYROBP, UBA52, UBB, UBC, UBE2C, UBE2D3, UBL5, UCP2, UPK3B, UQCR11, UQCRB, UQCRH, UXT, VAMP5, VAMP8, VDAC2, VIM, VPS35L, VSIG4, VWF, YBX1, YPEL5, YWHAE, ZCRB1, ZEB2, ZFAND5, ZFP36, ZFP36L1, ZNF331
